Paper: PMC11330358
Source: Rummagene, which extracts columns of genes from supplementary tables. Genes are given as human symbols even where the study used another organism, and not in the table's order.

Column: NIHMS2010199-supplement-Supplement_Tables.pdf-3-NAME
Genes (7): CCL2, CCL7, IDO1, IFI44, IL6, MTHFD2, PTGS2

Column: NIHMS2010199-supplement-Supplement_Tables.pdf-7-gene_symbol
Genes (46): ACTG2, ADAMTS18, ADAMTS4, ADGRG1, APOLD1, ARHGEF15, ASRGL1, C6orf141, CA1, CBX8, CEACAM1, CLDN5, CNR1, F2RL3, GIPR, GJA4, GPR4, HEY1, HOXD9, INHBB, ISG20, MCF2L, MECOM, MNMIP1, MPZL2, PDE2A, PKP1, PLVAP, PPFIA4, RAPGEF4, RBP7, RGS6, RNF152, S1PR1, SCN4A, SCNN1B, SHANK3, SLC4A1, SLCO4A1, SPAAR, SPTA1, STC1, STC2, TNNT3, TRPC4, VWCE
